Paper: PMC9414743 (part 4 of 6)
Source: Rummagene, which extracts columns of genes from supplementary tables. Genes are given as human symbols even where the study used another organism, and not in the table's order.

Column: NIHMS1797327-supplement-2.xlsx-DEGs-Cluster3_UP
Caption: which retained an intact clustering ability when compared with the whole transcriptome (Figure 1A; **Table S1**)
Genes (936): ABAT, ABCA12, ABCC8, ABLIM2, ABTB3, ACAA2, ACSL4, ACTL6B, ACYP1, ADAM22, ADAM23, ADAMTS14, ADAMTS18, ADCY1, ADCY5, ADCYAP1, ADD2, ADGRG1, ADGRL3, ADRA2A, AGPAT4, AGPS, AGT, AJAP1, AKIRIN2, ALDH1A1, ALKAL1, ALMS1, AMIGO2, AMPH, ANK2, ANO6, ANO9, ANOS1, ANP32E, ANTXR1, AP1S2, AP3B2, APBB2, APLP1, APOBEC3F, APP, ARHGAP24, ARHGAP25, ARHGEF2, ARHGEF40, ARHGEF7, ARL4C, ARL6IP6, ARMCX2, ASCL1, ASPM, ASRGL1, ASTN1, ASXL3, ATF3, ATP1B1, ATP2A3, ATP2B4, ATP8A2, B3GAT1, B3GNT7, B4GALT5, BAALC, BAMBI, BCL2, BDKRB1, BEND5, BEND7, BEST3, BEX1, BEX2, BMAL2, BMP8A, BSN, BTBD3, BTG3, BUB1, C14orf132, C1QL1, C2CD4B, C2orf15, CA10, CA8, CABP7, CACNA1C, CACNA2D1, CACNA2D2, CACNA2D3, CADM1, CADPS, CALB2, CALCA, CALM2, CAMK1D, CAMK2B, CAMTA1, CAND2, CASP8AP2, CBFA2T2, CBLN2, CBX5, CCDC150, CCDC82, CCDC88A, CCL28, CCNE2, CD55, CD83, CDC25B, CDC7, CDCA7, CDCA8, CDH2, CDH24, CDHR1, CDKAL1, CDKN1A, CDKN1C, CDKN2A, CDKN2B, CDKN2C, CDKN2D, CEACAM5, CEACAM6, CEACAM7, CECR2, CEL, CELF3, CELF4, CELSR3, CEMIP, CENPF, CENPV, CEP162, CEP170, CERK, CFAP61, CFHR4, CHD7, CHGA, CHGB, CHL1, CHML, CHN1, CHRNA3, CHRNA9, CHRNB2, CHST1, CHST11, CIART, CIBAR1, CIT, CKAP2L, CKM, CKS1B, CLIC6, CLSPN, CLSTN2, CLVS1, CNKSR3, CNN3, CNPY4, CNR1, CNRIP1, CNTN4, CNTNAP2, COL21A1, COL22A1, COQ10A, CORO1C, CORO2B, COTL1, CPE, CPLX2, CPM, CPNE2, CPT1C, CRABP1, CRACD, CRIP1, CRIP2, CRMP1, CRTAC1, CSRNP3, CSRP2, CTHRC1, CTNNA2, CTSS, CTTNBP2, CXCL1, CXCL17, CXCL8, CXCR4, CXXC4, CYB5R4, CYP4B1, DACH1, DBH, DBNDD2, DCDC2, DCLK1, DCX, DDC, DDX11, DEK, DEPDC1B, DEPP1, DERA, DISP2, DLGAP1, DLL1, DLL3, DLL4, DLX5, DLX6, DNAJC12, DNAJC6, DNALI1, DNER, DNM1, DNMT1, DOCK3, DOK6, DONSON, DPY19L1, DPYSL2, DPYSL3, DPYSL5, DRC8, DRD1, DSCAML1, DSCC1, DTL, DTNA, DUSP10, DUSP26, DUSP4, DUSP6, E2F7, E2F8, ECHDC1, EEIG2, EFNA5, EFR3B, EID2B, ELAVL2, ELAVL3, ELAVL4, ELF4, ELOVL4, ENAH, ENO2, ENO3, ENTPD3, EPHA7, EPHB1, EPHB2, ERC2, ERICH3, ERICH5, ESPL1, ESPN, ETS1, ETS2, ETV5, EYA1, FAM13A, FAM167A, FAM171B, FAM184A, FANCA, FANCL, FAR1, FAR2, FBXL16, FBXO5, FCGBP, FCRL5, FGF12, FGF18, FGF9, FGFR2, FHL2, FLI1, FLRT1, FMN2, FMNL2, FOXA2, FOXJ1, FOXP2, FRAS1, FRMD3, FRMD5, FRY, FRZB, FSD1L, FYN, GAB2, GABRB3, GAD1, GADD45A, GALNT6, GAS6, GCNT3, GDAP1, GFI1, GGH, GINS2, GLDN, GLIS3, GLRB, GLS2, GLT8D2, GNAO1, GNAZ, GNB4, GNG2, GNG4, GPC3, GPC4, GPC5, GPC6, GPM6B, GPR158, GPRC5B, GPRIN1, GPSM2, GPX2, GPX7, GRAMD2A, GRIK1, GRIK2, GRIK3, GRK5, GRM8, GSN, GSTP1, H3-3A, HCN3, HECW2, HEPACAM2, HES6, HEY1, HEY2, HLA-A, HMGB2, HMGB3, HMGN2, HMGN3, HMGN5, HOXB2, HOXB5, HOXB6, HOXB7, HOXB8, HOXB9, HOXC9, HOXD1, HOXD10, HOXD11, HOXD13, HOXD8, HPSE, HRK, HS3ST1, HSPB8, HTR2B, ICA1L, ICAM2, ID1, ID2, ID3, ID4, IER5, IFI27L2, IGFBP2, IGFBP5, IGFBPL1, IGSF10, IGSF21, IGSF3, IKZF3, IL17RB, INA, INHBE, INPP1, INSM1, IP6K3, IQCN, IRF1, ISL1, ISLR2, ITGA9, ITGB3BP, ITM2C, IVNS1ABP, JAKMIP1, JAKMIP2, JAM3, JSRP1, KATNAL1, KCNA1, KCNB2, KCNC1, KCNH2, KCNH3, KCNH6, KCNH8, KCNIP3, KCNJ6, KCNK10, KCNK3, KCNK5, KCNK9, KCNMB2, KCNS3, KCTD12, KCTD16, KHDRBS3, KIF14, KIF15, KIF18A, KIF18B, KIF19, KIF1A, KIF26A, KIF2A, KIF2C, KIRREL2, KIT, KITLG, KLF12, KLF5, KLHL14, KLHL2, KLK11, KLK12, KNTC1, KPNA2, KRT40, KRT5, KSR2, L1CAM, L3MBTL4, LAPTM4B, LCA5, LFNG, LGALS3BP, LGI2, LGR5, LHFPL6, LHX2, LMCD1, LMNB1, LMO3, LMO4, LPCAT1, LPGAT1, LPIN1, LPL, LRATD1, LRP2, LRP4, LRRC10B, LRRC34, LRRC8C, LRRCC1, LRRN2, LRRN3, LSAMP, LYPD1, LZTS1, MACC1, MAL, MANEAL, MAP1B, MAP2, MAP6, MAPK4, MAPRE2, MARCKS, MARK1, MAST1, MATN2, MBIP, MBNL3, MCAM, MCM6, MCOLN3, MCUB, MEIS1, MET, MEX3B, MFSD2A, MGAT5B, MICAL1, MIER1, MLF1, MMP16, MNS1, MPP1, MRAP2, MSH2, MTSS1, MTURN, MTUS2, MUC1, MUC15, MUC16, MYBL1, MYT1, NAB1, NALF1, NANOS1, NAV1, NAV2, NBEA, NCAM1, NCAPG, NCOA7, NDC80, NDST4, NEB, NEK2, NELL1, NELL2, NETO2, NEURL1, NEURL1B, NEUROD4, NEUROG2, NEXMIF, NFASC, NFATC2, NHS, NKAIN2, NKX2-1, NLGN1, NLRP1, NMI, NMNAT2, NMU, NNT, NOL4, NOVA1, NPC1L1, NPHS1, NPPA, NPTX1, NR0B2, NR2F1, NRCAM, NRM, NRP2, NRSN1, NRXN1, NRXN3, NTF3, NUAK1, NUF2, NYNRIN, OGDHL, OLFM1, ONECUT2, OPRK1, OPTN, OSBPL3, OSBPL6, PAFAH1B3, PAK5, PALM2AKAP2, PAM, PBX1, PBX3, PCBP3, PCDH18, PCDH20, PCDH8, PCDH9, PCLO, PCP4, PCYT1B, PDE4DIP, PDE5A, PDLIM1, PDZRN4, PEG10, PELI2, PER3, PEX5L, PGAP1, PGBD5, PGLYRP4, PGM2L1, PHACTR3, PHF21B, PHLDB2, PHTF1, PHYHD1, PHYHIPL, PIP5K1B, PITPNC1, PITPNM2, PKIA, PKIB, PLA2G12B, PLCE1, PLCG2, PLCL2, PLD5, PLEKHG1, PLEKHG4, PLEKHG4B, PLEKHH2, PLLP, PLP2, PLPP2, PLS1, PLSCR1, PLXNA2, PLXND1, PMAIP1, PNMA1, PNMA3, POLR3GL, POPDC1, POPDC3, POU2AF1, POU3F2, POU4F1, PPM1E, PPM1L, PPP1R14C, PPP1R1C, PRKAB1, PRMT8, PROM1, PROX1, PRPH, PRPH2, PRSS1, PRSS16, PRTFDC1, PSIP1, PTCHD1, PTN, PTPRH, PTPRN2, PTTG1, QSER1, RABGAP1L, RAD21, RADX, RALYL, RAPGEF5, RASD1, RASL11B, RASSF5, RASSF6, RBBP8, RBM38, RBP1, RBP2, RCAN1, RDH10, REEP1, REEP2, RET, REV3L, RFC4, RFTN1, RFX2, RGS16, RGS17, RHBDL3, RHEBL1, RHOJ, RIBC2, RIMBP2, RIMKLA, RIMKLB, RIMS2, RIPPLY2, RNASEH2A, RNF182, RNF183, ROBO1, RPRM, RTKN2, RTL5, RTP4, RUMY4, RUNDC3A, RUNX1, RUNX1T1, S100A14, S100A2, S100A4, S100A6, SAAL1, SALL2, SAMD12, SAMD9, SATB1, SCAMP5, SCD5, SCG2, SCG3, SCG5, SCGB1D2, SCGB2A1, SCGN, SCIN, SCN3A, SCN8A, SCN9A, SCNN1A, SCRN1, SDC4, SEC11C, SEMA3A, SEMA5B, SEMA6D, SERGEF, SERPINB1, SERPINF1, SERTAD4, SESTD1, SETBP1, SEZ6, SEZ6L, SEZ6L2, SGCB, SGCE, SGIP1, SGPP2, SH3BGRL, SH3BP5, SH3GL2, SH3PXD2A, SHISAL1, SIPA1L2, SIX1, SIX2, SKAP1, SLC16A14, SLC17A6, SLC24A3, SLC26A7, SLC26A9, SLC35D3, SLC35F1, SLC36A4, SLC38A1, SLC43A3, SLC4A11, SLC6A20, SLCO3A1, SLFN11, SLIT2, SLITRK5, SLITRK6, SLPI, SMAD9, SMC1B, SMC2, SMC4, SMC6, SMOC1, SMPD3, SNAP25, SNCAIP, SNTG2, SOBP, SORBS1, SOX2, SOX5, SPAG11B, SPARC, SPARCL1, SPC25, SPMIP6, SPRR1A, SPTB, SPX, SRGAP1, SRP9, SRRM3, SRRM4, ST18, ST6GAL2, ST6GALNAC2, ST6GALNAC4, STAP1, STARD9, STEAP3, STIL, STING1, STK32A, STK33, STMN1, STMN3, STOX1, STOX2, STRA6, STX1A, STX2, STXBP1, STXBP5L, SULF1, SULT4A1, SUSD4, SV2A, SV2B, SVBP, SVOP, SYDE2, SYK, SYN1, SYN2, SYNE1, SYNGR4, SYP, SYT1, SYT11, SYT13, SYT4, SYTL3, TAGLN2, TAGLN3, TAPT1, TBC1D1, TCERG1L, TCF4, TEAD1, TEKT2, TENT5A, TET1, TFAP2B, TFCP2L1, TFF3, TGFBI, THBD, THBS2, TIAM1, TIMELESS, TIMP3, TLE2, TLR1, TMEFF1, TMEM100, TMEM108, TMEM145, TMEM150C, TMEM158, TMEM163, TMEM169, TMEM176B, TMEM181, TMEM35A, TMEM47, TMEM61, TMEM74, TMOD1, TMPRSS3, TMSB4X, TMTC1, TNFRSF11B, TNIK, TNS1, TOP2A, TOX, TOX3, TP53BP2, TPBG, TPH1, TPPP3, TPX2, TREM1, TRIB2, TRIM67, TRIM9, TRPC1, TSHZ2, TSPAN11, TSPAN12, TSPAN2, TSPAN7, TTC39B, TTK, TUBA1A, TUBA1B, TUBA1C, TUBAL3, TUBB2B, TUBB3, TUBGCP3, TULP4, TYMS, UBASH3B, UBE2C, UBE2QL1, UBE2T, UCHL1, UCP2, UGT8, UHRF1, UNC13A, UNC80, USP1, USP18, VASH1, VAT1L, VCAN, VIL1, VIT, VWA5A, WDR49, WFDC2, WNT11, XCL1, XYLT1, ZDBF2, ZDHHC13, ZDHHC15, ZDHHC2, ZDHHC22, ZFP37, ZIC2, ZIC5, ZMAT4, ZNF215, ZNF711, ZNF750, ZNRF1

Column: NIHMS1797327-supplement-2.xlsx-DEGs-Cluster3_DN
Caption: which retained an intact clustering ability when compared with the whole transcriptome (Figure 1A; **Table S1**)
Genes (547): AASS, ABCC1, ABCC4, ABHD1, ACACA, ACADSB, ACP3, ACSL1, ACSL3, ACSM1, ACSM3, ACSS2, ACY1, ADAM2, ADAMTS3, ADAP2, ADRB1, ADRB2, AFMID, AGR2, AGTR1, AGTRAP, AHNAK, AK5, AKAP12, AKAP7, AKR1C3, ALDH18A1, ALDH1A3, ALDH6A1, ALDOC, ALOX15B, AMACR, AMD1, AMTN, ANG, ANGPTL4, ANK3, ANKRD22, ANKRD29, ANKRD30B, ANKRD37, ANO7, APRT, AQP3, AR, ARHGAP18, ARHGAP28, ARHGAP42, ARHGAP6, ARHGDIB, ARHGEF26, ARHGEF37, ARHGEF5, ARID5B, ARRDC4, ASAP3, ATP10A, ATP2C2, B3GNT3, BAIAP2, BANK1, BCAS1, BCAT1, BCHE, BICDL2, BLVRA, BLVRB, BMPR1B, BST2, C1orf116, C2orf72, C8orf34, CA12, CAB39L, CABCOCO1, CALD1, CAMKK2, CATSPERB, CBLC, CCDC102A, CCN1, CCND1, CCT6B, CD109, CD163L1, CD81, CDH3, CDK6, CEBPA, CFAP263, CFAP69, CFD, CGREF1, CHCHD10, CHPT1, CHRNA2, CIB1, CIMAP1D, CITED4, CLDN8, CLIP4, CNGA1, CNTN3, COBLL1, COL27A1, COL4A5, COL6A1, COL9A3, COLEC12, COMT, COX7B2, CPAMD8, CPNE4, CRACR2B, CREB3L4, CREG1, CRISP2, CRISP3, CROT, CRYL1, CRYM, CSGALNACT1, CST1, CST2, CTH, CTSH, CUX2, CWH43, CXCL16, CYB561, CYB5R2, CYBRD1, CYP1B1, CYP2U1, CYP39A1, CYP4F11, CYP4F12, CYP4F8, CYRIA, DAB2, DCXR, DDIT4L, DHRS2, DHRS3, DLX1, DNAH8, DNAJC15, DNASE2B, DOCK8, DPP4, DSC3, DUSP1, EDA, EDN1, EFNA4, EGF, EHF, EIF2AK4, ELL2, EMB, EML1, EMP1, ENDOD1, ENOX1, ENPP3, EPDR1, EPHA1, EPHX2, EPN3, EPS8L1, ERGIC1, ERP27, ETFDH, ETHE1, F2R, F2RL1, F3, F5, FAH, FAM162A, FAM241A, FAM3D, FASN, FBXO6, FGFRL1, FKBP11, FKBP5, FOLH1, FOXA1, FOXL2, FSTL1, FXYD3, GADD45B, GAL, GALNT7, GATA2, GCAT, GDF15, GGT1, GHR, GLI3, GLIPR2, GLUD1, GLYATL1, GMPR, GNG7, GNMT, GNPNAT1, GPNMB, GPR157, GPR160, GRHL2, GRTP1, GSR, GSTA1, GSTA3, GSTT1, GUCY1A1, GUCY1B1, GYG2, H2AC14, H2AC15, H2AJ, H4C8, HERC3, HERC6, HGD, HMGCS2, HOMER2, HOXA13, HOXB13, HPGD, HPN, HSBP1L1, ICAM3, IDH1, IFITM2, IFITM3, IL1R1, IL1R2, IL1RAPL1, IL20RA, IL4R, IL6R, IMMP2L, IMPDH1, INAVA, IQGAP2, IRS1, IRX4, ITGA1, ITGA5, ITGB4, ITGB5, ITM2B, ITPR1, IVD, KBTBD11, KCNN2, KDELR3, KIF1C, KIF7, KLF15, KLF9, KLK2, KLK3, KLK4, KLK5, KRT19, KRTCAP3, L3MBTL3, LACTB, LAD1, LAMA1, LAMA3, LATS2, LPAR3, LPAR6, LPCAT3, LRRC8E, LRRK1, LTBP1, LTBR, LUM, MALT1, MAOA, MCCC2, MESP1, METRN, MGP, MIPEP, MLEC, MLPH, MMP10, MMP7, MPV17L, MPZL2, MSMB, MSX2, MYBPC1, MYC, N4BP2L2, NAAA, NAP1L2, NDN, NEDD4L, NEDD9, NFIX, NIPAL2, NKX3-1, NLRP2, NME3, NME4, NOTCH2, NQO2, NRIP1, NUDT11, NUDT2, NUDT4, NUDT8, NUPR1, OAF, OAS2, ODAM, ORAI3, OSBPL5, OSMR, P3H2, P4HA1, PACSIN3, PAG1, PALMD, PBLD, PCDHB5, PCSK6, PDCD4, PDE9A, PDGFA, PDLIM5, PDZD2, PDZK1IP1, PEBP4, PERM1, PGC, PHLDB3, PIP, PKP1, PLA1A, PLA2G2A, PLA2G4A, PLA2G4F, PLA2G7, PLD6, PLEKHH1, PLEKHN1, PLIN3, PLPP1, PLPP5, PLTP, PMEPA1, PNPLA7, POLD4, POTEE, POTEG, POTEM, PPFIBP1, PPM1K, PRAME, PRKAG2, PRLR, PRR16, PRRG1, PSCA, PSTPIP2, PTEN, PTGER4, PTGS2, PTPN13, PTPN14, PTPN20, PTPRS, PWWP3B, PXDN, PXMP4, RAB24, RAB27B, RAB3D, RADIL, RAMP1, RANBP3L, RB1, RDH11, REEP6, REST, RFLNA, RFPL2, RFX6, RGS1, RGS10, RGS11, RGS2, RHOD, RHOV, RILPL2, RNASET2, RNF125, RNF135, RNF144B, RNF43, RORB, RPL13, RPL39L, RPS14, RPS4Y1, RPS4Y2, RWDD2A, S100P, SAMD4A, SAMD5, SEMA3C, SEMA4A, SEMA4G, SERHL2, SERINC5, SERP2, SERPINA1, SERPINB6, SERPINI1, SFT2D1, SFXN2, SGMS1, SGSH, SH2D4A, SH3RF1, SHLD2, SIAE, SIM2, SLC10A7, SLC12A2, SLC12A8, SLC1A1, SLC1A3, SLC23A1, SLC25A27, SLC25A37, SLC25A43, SLC26A3, SLC26A4, SLC27A1, SLC27A5, SLC2A10, SLC30A4, SLC35F2, SLC39A8, SLC40A1, SLC6A8, SLC7A8, SLC9A2, SLCO2A1, SMO, SMOX, SNRPN, SOCS2, SORD, SPDEF, SPESP1, SPINK1, SPON2, SQOR, SRARP, SSTR1, ST6GALNAC1, STAP2, STARD3NL, STEAP1, STEAP2, STEAP4, STYK1, SV2C, SYNGR2, SYPL1, TACSTD2, TBX1, TBX3, TBXAS1, TCEA3, TESMIN, TGIF2, TGM2, THBS1, THRB, TLCD1, TM7SF2, TMBIM1, TMC6, TMCC3, TMCO4, TMEFF2, TMEM141, TMEM144, TMEM192, TMEM64, TMPRSS2, TNFRSF10B, TNFRSF21, TNFSF10, TP53INP1, TPD52L1, TPM4, TRAM1L1, TRIB1, TRIM5, TRPM4, TRPS1, TRPV6, TSPAN33, TTLL12, TUB, TUT7, UGT2B10, UGT2B11, UGT2B15, UGT2B28, UGT2B4, UGT2B7, UPK3A, USP9Y, VASN, VAV1, VAV3, VIPR1, VSIG10L, VSTM2L, WIF1, WNK4, WWTR1, YAP1, ZBTB16, ZCCHC24, ZFY, ZG16B, ZNF217, ZNF229, ZNF556, ZNF577, ZNF613

Column: NIHMS1797327-supplement-2.xlsx-DEGs-Cluster2_UP
Caption: which retained an intact clustering ability when compared with the whole transcriptome (Figure 1A; **Table S1**)
Genes (313): ACER3, ADGRD1, AGPAT4, AHR, AKR1C1, AMTN, ANKDD1A, ANO3, ANO5, ANXA1, ANXA2, ANXA3, APOBEC3C, APOBEC3G, APOL1, APOL3, APOL6, ARHGDIB, ARMCX1, ARMCX2, ARSJ, ASCL2, ASS1, ATP10A, B3GNT3, BCAT1, BCHE, BHMT2, BMP4, BMP6, BMP7, BST2, C12orf56, C19orf33, CCL2, CCL20, CCN6, CCNB3, CCND2, CD163L1, CD200, CD40, CD44, CD8B, CDH3, CDK6, CES1, CHI3L1, CHST15, CHST9, CIBAR1, CKMT2, CLDN1, CLDN10, CLEC2B, CLEC7A, CLIP4, CNGB3, COL2A1, COX7B2, CPNE5, CPVL, CRISP2, CSAG1, CSAG2, CSMD3, CST1, CSTA, CTSC, CXCL10, DAPP1, DDX43, DDX60, DENND2D, DKK3, DNAH8, DNASE1L3, DOCK11, DUSP5, ELMO1, EMP1, ENPP2, EPB41L3, EPSTI1, ERAP2, ETS1, FABP5, FAM133A, FAM241A, FAM9B, FAS, FBLN1, FBLN2, FBN1, FERMT1, FHL1, FHL2, FXYD5, FYB1, FZD10, GABRA3, GALNT12, GALNT14, GBA3, GBP1, GBP3, GBP4, GDA, GIMAP2, GINS4, GJC1, GPNMB, GPRC5D, GPX3, GREM1, GSTP1, GTSF1, HACD4, HDAC9, HEXA, HFE, HLA-A, HLA-DRA, HLA-DRB5, HLA-E, HS6ST3, HTR2C, HVCN1, ICAM1, IFI16, IFI27, IFI35, IFI44, IFI44L, IFI6, IFIT1, IFIT2, IFIT3, IFIT5, IFITM1, IFITM2, IFITM3, IGF2BP1, IGF2BP3, IGFBP7, IKZF1, IL13RA2, IL18, IL1RAP, IL27RA, IL4R, INPP5D, ISG15, ITGA1, ITGA2, ITPR1, JAK3, JHY, KCTD12, KLK10, KLK11, KRT15, KRT20, KRT222, KRT5, KYNU, LAMA1, LAMP3, LGALS3, LPAR6, LPCAT2, LRRK2, LY6K, LY96, MACC1, MAGEA1, MAGEA12, MAGEA2B, MAGEA3, MAGEA4, MAGEA6, MATN2, MCTP1, MDFIC, MITF, MKRN3, MMP14, MPPED2, MPZL2, MSN, MX1, MX2, MYO1G, MYOF, NCALD, NKD1, NLRP2, NQO1, NR3C1, NRK, OAF, OAS1, OAS2, OAS3, OASL, OLFML3, OOEP, PAPSS2, PARP14, PAX3, PHLDA1, PIK3R1, PITX2, PLA2G4A, PLAT, PLEKHA2, PLS3, PLSCR1, PLTP, PNMA5, POF1B, PPARG, PPP1R14C, PRAME, PRDM16, PSMB8, PSTPIP2, PTGS2, PTPRE, PTPRO, PYCARD, RAB34, RAC2, RASGEF1A, RGN, RGS1, RGS13, RORB, RSAD2, RTP4, S100A6, S100A9, S100P, SAGE1, SAMD9, SAMD9L, SDR16C5, SEMA3D, SEMA3E, SERTAD4, SFN, SFRP1, SH3KBP1, SHFL, SKAP1, SLC12A1, SLC16A5, SLC9A9, SLCO1B3, SLFN11, SLFN13, SLFN5, SLITRK3, SMTNL2, SNX5, SORL1, SOSTDC1, SP100, SP140L, SPATS2L, SPESP1, SPINK5, SPRR1A, SRARP, SRGN, SSX1, ST3GAL6, SULT1C2, SULT1C4, TACC1, TACSTD2, TAFA5, TBX5, TCF15, TDO2, TGM2, THSD4, TINAGL1, TLR4, TM4SF1, TMEM154, TMEM71, TMPRSS11E, TMPRSS13, TMPRSS4, TNS4, TP63, TPM4, TRIM38, TRPM6, TTC22, TYRP1, UBE2L6, UBXN10, UGT2A3, VAV1, VSNL1, WDR72, XAF1, XG, ZNF257, ZNF469, ZYG11A

Column: NIHMS1797327-supplement-2.xlsx-DEGs-Cluster2_DN
Caption: which retained an intact clustering ability when compared with the whole transcriptome (Figure 1A; **Table S1**)
Genes (143): ABCA3, ACADL, ADRA2A, AFDN, AFF3, ALB, AMH, ANKH, ARHGAP6, ARHGEF26, ASPHD1, ASRGL1, AZGP1, B3GAT1, BEX4, BMX, C1orf115, C1orf21, C2orf72, C5, CCDC74B, CITED2, CLGN, CLU, CNKSR3, CPE, CPLX1, CPLX3, CTNNA2, CTNND2, DCLK2, DDC, DIRAS2, DNAH5, DNER, DOCK8, ENAH, EPB41L4B, FAM110B, FAM50B, FBXL16, FMO5, FOXD4, FRY, GADD45G, GC, GCHFR, GLYATL1, GLYATL2, GNA14, GNAQ, GNMT, GPR137C, GREB1, GRIN3A, GULP1, HGD, HOXA10, HOXA11, HOXA9, HPGD, HSBP1L1, IGF1R, IGFBP2, IGSF21, IQCN, IRS2, IRX3, KCNH6, KCNMB2, LIFR, LIMCH1, LPL, MAGI2, MANEAL, MAOA, MAP2, MAP6, MBOAT2, MCCC2, MDK, MERTK, MME, MYRIP, NALF1, NAV1, NBEA, NFIA, NFIB, NLGN1, ONECUT2, OPRK1, OTULINL, PCDHB2, PDE4B, PDK4, PDLIM5, PEX11A, PLEKHA6, PPM1E, PPP1R16A, RAMP1, RASEF, RHOBTB3, RHOU, SCAMP5, SCGB1D2, SCGB2A1, SCUBE2, SELENOP, SEZ6, SEZ6L2, SHC2, SLC22A23, SLC22A3, SLC26A3, SLC43A2, SLC4A4, SLCO5A1, SMPDL3A, SNAP25, ST18, STK39, STXBP5L, SYT4, TBX3, TMED6, TMEM150C, TP53INP1, UNC13B, UNC80, ZFP37, ZMYND10, ZNF10, ZNF382, ZNF385B, ZNF426, ZNF502, ZNF544, ZNF649, ZNF793, ZNF829, ZSCAN18

Column: NIHMS1797327-supplement-2.xlsx-DEGs-Cluster1_VS_Cluster3_UP
Caption: which retained an intact clustering ability when compared with the whole transcriptome (Figure 1A; **Table S1**)
Genes (614): AASS, ABCC1, ABCC4, ABHD1, ABHD2, ACACA, ACADSB, ACP3, ACSL1, ACSL3, ACSM1, ACSM3, ACSS2, ACY1, ADAM2, ADAMTS3, ADAP2, ADARB1, ADCY6, ADH1C, ADRB1, ADRB2, AFMID, AGR2, AGTR1, AGTRAP, AHNAK, AK5, AKAP12, AKAP7, AKR1C3, ALB, ALDH1A3, ALDH4A1, ALDH6A1, ALDOC, ALOX15B, AMACR, AMD1, AMTN, ANG, ANGPTL4, ANK3, ANKH, ANKRD22, ANKRD29, ANKRD30B, ANKRD37, ANO7, ANTXR2, APCDD1, APRT, AQP3, AR, ARHGAP18, ARHGAP28, ARHGAP42, ARHGAP6, ARHGDIB, ARHGEF26, ARHGEF37, ARHGEF5, ARID5B, ARRDC4, ARSD, ASAP3, ATP10A, ATP2C2, ATP6V0E2, BAIAP2, BANK1, BCAS1, BDH1, BEND4, BICD1, BICDL2, BLVRA, BLVRB, BMPR1B, BMX, C1orf116, C1orf21, C2orf72, C6orf132, C8orf34, CA12, CAB39L, CABCOCO1, CALD1, CAMKK2, CBLC, CCDC102A, CCDC83, CCND1, CCT6B, CD109, CD81, CDH3, CDYL2, CEBPA, CFAP263, CFAP69, CGNL1, CGREF1, CHCHD10, CHPT1, CHRNA2, CIB1, CIMAP1D, CITED4, CLDN8, CLIP4, CLU, CNGA1, CNTN3, COL4A5, COL9A3, COLEC12, COMT, CPAMD8, CPNE4, CRACR2B, CRAT, CREB3L4, CRISP2, CRISP3, CROT, CRYL1, CRYM, CSGALNACT1, CTH, CTSH, CUX2, CWH43, CXCL16, CYB561, CYB5R2, CYBRD1, CYP1B1, CYP2U1, CYP39A1, CYP4F11, CYP4F12, CYP4F8, CYRIA, DAB2, DCXR, DDIT4L, DHRS3, DHRS7, DLX1, DLX2, DNAH8, DNASE2B, DOCK8, DPP4, DUSP1, EDA, EDN1, EFNA4, EFNB2, EGF, EGFR, EHF, EIF2AK4, ELL2, EMB, EML1, ENDOD1, ENOX1, ENPP3, ENTPD5, EPDR1, EPHA1, EPHX2, EPN3, EPS8L1, ERBB2, ERGIC1, ERP27, ETFDH, ETHE1, F2R, F2RL1, F5, FAH, FAM162A, FAM241A, FAM3D, FASN, FBXL8, FBXO25, FBXO6, FGFRL1, FGL1, FKBP11, FKBP5, FNBP1, FOLH1, FOXA1, FOXL2, FSTL1, FXYD3, GADD45B, GAL, GALNT11, GALNT7, GAMT, GATA2, GC, GCAT, GDF15, GGT1, GGTLC2, GHR, GK5, GLI3, GLIPR2, GLUD1, GLYATL1, GLYATL2, GMPR, GNG7, GNMT, GNPNAT1, GPNMB, GPR157, GPR160, GREB1, GRHL2, GRTP1, GSR, GSTA1, GSTA3, GSTT1, GUCY1A1, GUCY1B1, GYG2, GYS1, H2AC14, H2AC15, H2AC8, H2AJ, H4C8, HEBP2, HERC3, HERPUD1, HGD, HIPK2, HMG20B, HMGCS2, HNMT, HOMER2, HOXA11, HOXA13, HOXB13, HPGD, HPN, HS3ST4, HSBP1L1, ICAM3, IDH1, IGF1, IGF1R, IL1R1, IL1R2, IL1RAPL1, IL20RA, IL4R, IL6R, IMMP2L, IMPDH1, INAVA, IQGAP2, IRS1, IRX4, ITGA1, ITGB4, ITGB5, ITM2B, ITPR1, IVD, KBTBD11, KCNN2, KDELR3, KIF13A, KIF1C, KIF7, KLF15, KLF9, KLK2, KLK3, KLK4, KLK5, KRT19, KRTCAP3, L3MBTL3, LAD1, LAMA1, LAMA3, LATS2, LMF1, LPAR3, LPAR6, LRRC8E, LRRK1, LTBR, LUM, MALT1, MAOA, MBOAT2, MCCC2, MCRIP2, MESP1, METRN, MGP, MGST2, MIPEP, MLEC, MLPH, MMAA, MME, MMP10, MMP7, MPV17L, MPZL2, MRPL41, MSMB, MSX2, MYBPC1, MYC, MYO5C, MYO6, N4BP2L2, NAAA, NANS, NAP1L2, NDN, NEDD4L, NEDD9, NETO1, NFIX, NIPAL2, NKX3-1, NLRP2, NME3, NME4, NME5, NOSTRIN, NOTCH2, NPDC1, NQO2, NRIP1, NUDT11, NUDT2, NUDT4, NUDT8, NUPR1, OAZ3, ODAD2, ODC1, OPHN1, OPLAH, ORAI3, ORM1, OSBPL5, OSMR, P2RX5, P3H2, PACRG, PACSIN3, PAG1, PALMD, PBLD, PCDHB5, PCSK6, PCYT2, PDCD4, PDE9A, PDGFA, PDLIM5, PDZD2, PDZK1IP1, PEBP4, PEX11A, PGC, PHLDB3, PI15, PIP, PKP1, PLA1A, PLA2G2A, PLA2G4F, PLA2G7, PLD6, PLEKHH1, PLEKHN1, PLIN3, PLPP1, PLPP5, PMEPA1, PNPLA7, POLD4, POTEE, POTEG, POTEM, POU5F1, PPFIBP1, PPM1K, PPP1R1B, PPP3CA, PRAME, PRKAG2, PRLR, PRR16, PRR7, PSCA, PSTPIP2, PTEN, PTGER4, PTGFR, PTGS2, PTPN13, PTPN14, PTPRS, PWWP3B, PXDN, PXMP4, RAB24, RAB27B, RAB3D, RABEP1, RAMP1, RANBP3L, RAP1GAP, RB1, RDH11, RECK, REEP6, REST, RFLNA, RFPL2, RFX6, RGS10, RGS11, RGS2, RHOD, RHOU, RHOV, RILPL1, RILPL2, RNASET2, RNF125, RNF135, RNF144B, RNF43, RNLS, RPL13, RPL22L1, RPL29, RPS14, RPS4Y1, RPS4Y2, RWDD2A, S100P, SAMD4A, SAMD5, SAT2, SCAND3, SELENOP, SEMA3C, SEMA4A, SEMA4G, SERHL2, SERINC5, SERP2, SERPINB6, SFT2D1, SFXN2, SGMS1, SGSH, SH2D4A, SH3D19, SH3RF1, SHLD2, SIAE, SIM2, SLC10A7, SLC12A2, SLC12A8, SLC1A1, SLC22A3, SLC22A5, SLC23A1, SLC25A27, SLC25A37, SLC25A43, SLC26A3, SLC26A4, SLC27A1, SLC27A5, SLC2A10, SLC30A4, SLC35F2, SLC39A8, SLC40A1, SLC43A1, SLC4A4, SLC6A11, SLC6A8, SLC7A8, SLCO2A1, SMO, SMOX, SNRPN, SOCS2, SORD, SP5, SPDEF, SPINK1, SPON2, SQOR, SSTR1, ST6GALNAC1, STAP2, STARD3NL, STEAP1, STEAP2, STEAP4, STYK1, SV2C, SYNGR2, TACSTD2, TBC1D9B, TBX1, TBX2, TBX3, TBXAS1, TC2N, TCAF1, TCEA3, TCTN1, TESMIN, TGIF2, THBS1, THRB, TLCD1, TM7SF2, TMBIM1, TMC6, TMCC3, TMCO4, TMED6, TMEFF2, TMEM141, TMEM144, TMEM192, TMEM64, TMPRSS2, TNFRSF10B, TP53INP1, TPD52L1, TPM4, TRAM1L1, TRIB1, TRIM36, TRIM5, TRPM4, TRPS1, TRPV6, TSPAN33, TTC38, TTLL12, TTR, TUB, TUBA3D, TUT7, TXNRD2, TYRO3, UGDH, UGT2B10, UGT2B11, UGT2B15, UGT2B17, UGT2B28, UGT2B4, UPK3A, USP54, USP9Y, VASN, VAV3, VIPR1, VSIG10L, VSTM2L, WIF1, WNK4, WWTR1, YAP1, ZBTB16, ZC3H12A, ZCCHC24, ZFY, ZG16B, ZHX2, ZNF135, ZNF217, ZNF229, ZNF552, ZNF556, ZNF577, ZNF582, ZNF613, ZNF649, ZP3

Column: NIHMS1797327-supplement-2.xlsx-DEGs-Cluster1_VS_Cluster3_DN
Caption: which retained an intact clustering ability when compared with the whole transcriptome (Figure 1A; **Table S1**)
Genes (1054): ABAT, ABCA12, ABLIM2, ABTB3, ACAA2, ACSL4, ACTL6B, ACYP1, ADAM19, ADAM22, ADAM23, ADAM28, ADAMTS14, ADAMTS18, ADCY1, ADCY2, ADCY5, ADCYAP1, ADD2, ADGRG1, ADGRL3, AGPAT4, AGPS, AGT, AJAP1, AKIRIN2, ALDH1A1, ALDH1L2, ALKAL1, ALMS1, ALOX5, AMIGO2, AMPH, ANGPT2, ANGPTL2, ANK1, ANK2, ANKRD6, ANO5, ANO6, ANO9, ANOS1, ANP32E, ANTXR1, ANXA2, AP1S2, AP3B2, APBB1, APBB2, APOBEC3F, APOBEC3G, APP, ARHGAP23, ARHGAP24, ARHGAP25, ARHGEF19, ARHGEF2, ARHGEF40, ARHGEF7, ARL4C, ARL6IP6, ARMCX2, ARSJ, ASCL1, ASF1B, ASPM, ASTN1, ASXL3, ATF3, ATP1B1, ATP2A3, ATP2B4, B3GLCT, B3GNT5, B3GNT7, B4GALT5, BAALC, BCL2, BDKRB1, BEND5, BEND7, BEST3, BEX1, BEX2, BMAL1, BMAL2, BMP8A, BSN, BTBD3, BTG3, BUB1, C12orf56, C12orf75, C14orf132, C1QL1, C2CD4B, C2orf15, CA10, CA8, CABP7, CACHD1, CACNA1C, CACNA2D1, CACNA2D2, CACNA2D3, CADM1, CADPS, CALB2, CALCA, CALHM5, CALM2, CAMK1D, CAMK2B, CAMTA1, CAND2, CASP8AP2, CBFA2T2, CBLN2, CBX5, CCDC150, CCDC82, CCDC88A, CCL28, CCN6, CCNE2, CD55, CD83, CDC20, CDC25B, CDC7, CDCA7, CDCA8, CDH2, CDH24, CDHR1, CDKAL1, CDKN1C, CDKN2A, CDKN2B, CDKN2C, CDKN2D, CEACAM3, CEACAM5, CEACAM6, CEACAM7, CECR2, CEL, CELF3, CELF4, CELSR3, CEMIP, CENPF, CENPI, CENPK, CENPV, CEP162, CEP170, CEP192, CEP55, CERK, CFAP61, CFAP74, CFHR4, CHD7, CHGA, CHGB, CHL1, CHML, CHN1, CHN2, CHRNA3, CHRNA9, CHRNB2, CHST1, CHST11, CIART, CIBAR1, CIT, CKAP2L, CKM, CKS1B, CLIC4, CLIC6, CLSPN, CLSTN2, CLVS1, CNKSR3, CNN3, CNPY4, CNR1, CNRIP1, CNTNAP2, COL14A1, COL21A1, COL22A1, COL4A2, COQ10A, CORO1C, CORO2B, COTL1, CPE, CPLX2, CPM, CPNE2, CPNE8, CPT1C, CRABP1, CRACD, CRIP1, CRIP2, CRMP1, CRTAC1, CSPG4, CSRNP3, CSRP2, CTHRC1, CTNNA2, CTSS, CTTNBP2, CXCL1, CXCL17, CXCL8, CXCR4, CXXC4, CYB5R4, CYP4B1, CYRIB, DBH, DBNDD2, DCDC2, DCHS1, DCLK1, DCX, DDC, DDX11, DEK, DEPDC1B, DEPP1, DERA, DISP2, DLGAP1, DLGAP5, DLL1, DLL3, DLL4, DLX5, DLX6, DMD, DNAJC12, DNAJC6, DNALI1, DNER, DNM1, DNMT1, DOCK3, DOK6, DONSON, DPY19L1, DPYSL2, DPYSL3, DPYSL5, DRD1, DSCAML1, DSCC1, DTL, DTNA, DUSP10, DUSP26, DUSP4, DUSP6, DYNC1I1, DZIP1L, E2F1, E2F7, E2F8, ECHDC1, EEIG2, EFHD2, EFNA5, EFR3B, EID2B, ELAVL3, ELAVL4, ELF4, ELMO1, ELOVL4, ENAH, ENO2, ENO3, ENTPD3, EPHA7, EPHB1, EPHB2, ERC2, ERICH3, ERICH5, ESPL1, ESPN, ETS1, ETS2, ETV5, EXO1, EYA1, FAM13A, FAM167A, FAM171B, FAM184A, FANCA, FANCL, FAR1, FBXL16, FBXO5, FCGBP, FCHSD2, FCRL5, FGF12, FGF18, FGF9, FGFR2, FHL2, FLI1, FLRT1, FMN2, FMNL2, FMNL3, FOXA2, FOXD2, FOXJ1, FOXP2, FRAS1, FRMD3, FRMD5, FRZB, FSTL5, FYN, GAB2, GABRB3, GAD1, GADD45A, GALNT6, GAS2L3, GAS6, GCNT3, GDAP1, GFI1, GGH, GINS2, GLCCI1, GLDN, GLRB, GLT8D2, GNAO1, GNAZ, GNB4, GNG2, GNG4, GPC3, GPC4, GPC5, GPC6, GPM6B, GPR158, GPR19, GPRC5B, GPRIN1, GPSM2, GPX2, GPX7, GRAMD1B, GRAMD2A, GRIK1, GRIK2, GRIK3, GRK5, GRM8, GSDME, GSN, GSTP1, H3-3A, HAUS1, HCN3, HDAC9, HECW2, HEPACAM2, HES6, HEY1, HFE, HHEX, HLA-A, HLA-C, HMGB2, HMGB3, HMGN2, HMGN3, HMGN5, HOXB2, HOXB5, HOXB6, HOXB7, HOXB8, HOXB9, HOXC9, HOXD1, HOXD10, HOXD11, HOXD13, HOXD8, HPSE, HRK, HS3ST1, HSPB8, HTATIP2, HTATSF1, HTR2B, ICA1L, ICAM2, ID1, ID2, ID3, ID4, IER5, IFI16, IFI27, IFI27L2, IFIT3, IGF2BP3, IGFBP5, IGFBPL1, IGSF10, IGSF3, IKZF3, IL17RB, IL23A, INA, INHBE, INPP1, INPP5D, INSM1, IP6K3, IRF1, ISL1, ISLR2, ITGA9, ITGB3BP, ITGB6, ITM2C, IVNS1ABP, JAKMIP1, JAKMIP2, JAM3, JHY, JSRP1, KANK4, KATNAL1, KCNA1, KCNB2, KCNC1, KCND2, KCNH2, KCNH3, KCNH8, KCNIP3, KCNJ6, KCNK10, KCNK3, KCNK5, KCNK9, KCNMB2, KCNS3, KCTD12, KCTD16, KHDRBS3, KIF14, KIF15, KIF18A, KIF18B, KIF19, KIF1A, KIF26A, KIF26B, KIF2A, KIF2C, KIRREL2, KIT, KITLG, KLF10, KLF12, KLF5, KLHL14, KLHL2, KLK11, KLK12, KNTC1, KPNA2, KRT40, KRT5, KRT80, KRT86, KSR2, L1CAM, L3MBTL4, LAMP3, LAPTM4B, LCA5, LFNG, LGALS3BP, LGI2, LGR5, LHFPL6, LHX2, LMCD1, LMNB1, LMO3, LMO4, LPCAT1, LPGAT1, LPIN1, LPL, LRATD1, LRP12, LRP2, LRP4, LRRC10B, LRRC34, LRRC8C, LRRCC1, LRRN2, LRRN3, LSAMP, LY96, LYPD1, LYPD5, LZTS1, MACC1, MAD2L1, MAL, MANEAL, MAP1B, MAP2, MAPRE2, MARCKS, MARK1, MAST1, MATN2, MBIP, MBNL2, MBNL3, MCAM, MCM4, MCM6, MCOLN3, MCUB, MEIS1, MELK, MELTF, MET, MEX3B, MFAP2, MFSD2A, MGAT5B, MICAL1, MIER1, MLF1, MMP16, MNS1, MPP1, MRAP2, MSH2, MTSS1, MTURN, MTUS2, MUC1, MUC15, MUC16, MYBL1, MYT1, NAB1, NALF1, NANOS1, NASP, NAV1, NAV2, NBEA, NCALD, NCAM1, NCAPG, NCOA7, NDC80, NDST4, NEB, NEK2, NELL1, NELL2, NETO2, NEURL1, NEURL1B, NEUROD4, NEUROG2, NEXMIF, NFASC, NFATC2, NFE2L2, NHS, NKAIN2, NKX2-1, NLRP1, NMI, NMNAT2, NMU, NNT, NOL4, NOVA1, NPC1L1, NPHS1, NPPA, NPTX1, NR0B2, NR2F1, NR3C1, NRCAM, NRM, NRP2, NRSN1, NRXN1, NRXN3, NTF3, NTN1, NUAK1, NUDT7, NUF2, NYNRIN, OGDHL, OLFM1, OPRK1, OPTN, OSBPL3, OSBPL6, PAFAH1B3, PAK5, PALLD, PALM2AKAP2, PAM, PBX1, PBX3, PCBP3, PCDH18, PCDH8, PCDH9, PCGF5, PCLO, PCNA, PCP4, PCYT1B, PDE4DIP, PDE5A, PDGFC, PDLIM1, PDZRN4, PEG10, PELI2, PER3, PEX5L, PFN2, PGAP1, PGBD5, PGF, PGLYRP4, PGM2L1, PHACTR3, PHF21B, PHLDB2, PHTF1, PHYHD1, PHYHIPL, PIP5K1B, PITPNC1, PITPNM2, PLA2G12B, PLCE1, PLCG2, PLCL2, PLD5, PLEKHA1, PLEKHG1, PLEKHG4, PLEKHG4B, PLEKHG5, PLEKHH2, PLLP, PLP2, PLPP2, PLS1, PLSCR1, PLXNA2, PLXND1, PMAIP1, PNMA1, PNMA3, PNMA5, POLR3GL, POPDC1, POPDC3, POU2AF1, POU3F2, POU4F1, PPM1L, PPP1R14C, PPP1R1C, PRC1, PRDM5, PRICKLE2, PRIM1, PRKAB1, PRKD3, PRMT8, PROM1, PROX1, PRPH2, PRRG4, PRSS1, PRSS16, PRTFDC1, PSIP1, PSMB8, PSMC3IP, PTHLH, PTN, PTPRH, PTPRN2, PTTG1, QSER1, RAB2B, RAB34, RABGAP1L, RAD21, RAD51AP1, RADX, RALYL, RAPGEF5, RASAL1, RASD1, RASGEF1B, RASL10B, RASL11B, RASSF5, RASSF6, RBBP8, RBM38, RBMS1, RBP1, RBP2, RCAN1, RDH10, RDX, RECQL, REEP1, REEP2, RET, REV3L, RFC4, RFTN1, RFX2, RGS16, RGS17, RHBDL3, RHEBL1, RHOJ, RIBC2, RIMBP2, RIMKLA, RIMKLB, RIMS2, RIPPLY2, RNASEH2A, RND3, RNF182, RNF183, ROBO1, RORA, RPRM, RTKN2, RTL5, RTP4, RUMY4, RUNDC3A, RUNX1, RUNX1T1, S100A14, S100A2, S100A4, S100A6, S100A9, SAAL1, SALL2, SAMD12, SAMD9, SANBR, SATB1, SCD5, SCG2, SCG3, SCG5, SCGB2A1, SCGN, SCIN, SCN2A, SCN3A, SCN8A, SCN9A, SCNN1A, SCRN1, SDC4, SEC11C, SEL1L3, SEMA3A, SEMA5B, SEMA6D, SERGEF, SERPINB1, SERPINF1, SERTAD4, SESTD1, SETBP1, SEZ6, SEZ6L, SEZ6L2, SFRP1, SGCB, SGCE, SGIP1, SGO1, SGPP2, SH3BGRL, SH3BP5, SH3GL2, SH3PXD2A, SH3RF3, SHISAL1, SIPA1L2, SIX1, SIX2, SKA1, SKAP1, SLC12A4, SLC16A14, SLC17A6, SLC24A3, SLC26A7, SLC26A9, SLC34A2, SLC35D3, SLC35F1, SLC36A4, SLC38A1, SLC43A3, SLC4A11, SLC6A20, SLC9A6, SLCO3A1, SLF1, SLFN11, SLFN13, SLIT2, SLITRK5, SLITRK6, SLPI, SMAD9, SMC1B, SMC2, SMC4, SMC6, SMOC1, SMPD3, SNAP25, SNCAIP, SNTG2, SNX7, SOBP, SOCS3, SORBS1, SOX2, SOX5, SPAG11B, SPARC, SPARCL1, SPC25, SPRR1A, SPTB, SPX, SRGAP1, SRP9, SRRM3, SRRM4, ST18, ST6GAL2, ST6GALNAC2, ST6GALNAC4, STAP1, STARD9, STAT6, STEAP3, STIL, STING1, STK32A, STK33, STMN1, STMN3, STOX1, STOX2, STRA6, STX1A, STX2, STXBP1, STXBP5L, SULF1, SULT1C2, SULT4A1, SUSD4, SV2A, SV2B, SVBP, SVOP, SYDE2, SYK, SYN1, SYN2, SYNE1, SYNGR4, SYP, SYT1, SYT11, SYT13, SYT4, SYTL3, TAFA5, TAGLN2, TAGLN3, TBC1D1, TCERG1L, TCF4, TEAD1, TEKT2, TENT5A, TET1, TFAP2B, TFCP2L1, TFF3, TGFBI, THBD, THBS2, TIAM1, TIMELESS, TIMP3, TLE2, TLR1, TMEFF1, TMEM100, TMEM108, TMEM145, TMEM150C, TMEM154, TMEM158, TMEM163, TMEM169, TMEM176B, TMEM181, TMEM35A, TMEM47, TMEM61, TMEM74, TMOD1, TMPO, TMPRSS3, TMPRSS4, TMSB15B, TMSB4X, TMTC1, TNFRSF11B, TNIK, TNS1, TOP2A, TOX, TOX3, TP53BP2, TPBG, TPH1, TPPP3, TPX2, TREM1, TRIB2, TRIM38, TRIM67, TRIM9, TRPC1, TSHZ2, TSPAN11, TSPAN12, TSPAN2, TSPAN7, TTC39B, TTC9, TTK, TUBA1A, TUBA1B, TUBA1C, TUBAL3, TUBB2B, TUBB3, TUBGCP3, TYMS, UBASH3B, UBE2C, UBE2L6, UBE2QL1, UBE2T, UCHL1, UCP2, UGT8, UHRF1, UMODL1, UNC13A, UNC5B, UNC80, USP1, USP18, VASH1, VAT1L, VCAN, VIM, VIT, VOPP1, VWA5A, WDR49, WEE1, WFDC2, WIPF1, WNT11, WSCD1, XCL1, XYLT1, ZDBF2, ZDHHC13, ZDHHC15, ZDHHC2, ZDHHC22, ZIC2, ZIC5, ZMAT4, ZNF215, ZNF662, ZNF711, ZNF750, ZNRF1, ZWINT
